Source: Rummagene, which extracts columns of genes from supplementary tables. Genes are given as human symbols even where the study used another organism, and not in the table's order.

Genes (6): CCL19 CCL2 CCL21 CCL5 CX3CL1 CXCL12
Column: fneur-16-1537161.nxml-Table_2-Variables

Paper: PMC11997353
